Gene lists read by software from the paper's tables and supplementary files (Rummagene). Names were converted to human gene symbols, whatever the organism studied; row order is not kept.

Genes (9): MAGED2, MAGED1, MAGEA2, PMEL, PRAME, MLANA, MAGEA11, PRAMEF7, PRAMEF1
Column: ccr-23-1106_supplementary_table_s5_suppts5.xlsx-Sheet1-Supplementary_Table_S5_Eluted_tumor-associated_antigen-derived_peptides
Caption: Eluted tumor-associated antigen-derived peptides  Click here for additional data file

Genes (36): PRAMEF13, PRAMEF4, TERT, MAGEB2, PRAME, PRAMEF10, PRAMEF22, MAGEC1, MAGED2, MAGEA11, PRAMEF12, PRAMEF6, CTAG1A, MAGED1, PRAMEF15, PRAMEF5, CT45A1, PRAMEF9, MAGEA10, PMEL, PRAMEF1, GAGE12F, PRAMEF7, MAGEA6, SSX2, MAGEB1, PRAMEF11, PRAMEF17, SAGE1, PRAMEF8, MAGEC2, PRAMEF2, PRAMEF20, MAGEA8, DCT, MAGEA9
Column: ccr-23-1106_supplementary_table_s4_suppts4.xlsx-Sheet1-Supplementary_Table_S4_Tumor-associated_antigen_peptide_sequences_that_are_assessed_for_elution
Caption: Tumor-associated antigen peptide sequences assessed for elution  Click here for additional data file

Genes (43): PRAMEF2, PRAMEF4, MAGEA3, PRAMEF17, PRAMEF11, DCT, MAGED2, PRAMEF10, MAGEA10, TERT, PRAME, PRAMEF5, CTAG1B, MAGEB2, MAGEA12, PRAMEF13, MAGEA4, MAGEA9, PRAMEF20, PRAMEF6, MAGEA1, PRAMEF8, MAGED1, PRAMEF7, MAGEA6, PRAMEF1, MAGEA11, CTAG2, PRAMEF15, SAGE1, CTAG1A, CT45A1, PRAMEF12, MAGEA8, PMEL, MAGEB1, MAGEA2, PRAMEF9, MAGEC2, MLANA, SSX2, GAGE12F, MAGEC1
Column: ccr-23-1106_supplementary_table_s4_suppts4.xlsx-Sheet1-Unnamed_1
Caption: Tumor-associated antigen peptide sequences assessed for elution  Click here for additional data file

Paper: PMC10570682
